Paper: PMC10329639
Source: Rummagene, which extracts columns of genes from supplementary tables. Genes are given as human symbols even where the study used another organism, and not in the table's order.

Column: 41405_2023_Article_147.pdf-8-Receptors
Genes (6): P2RY1, P2RY4, P2RX7, P2RX3, P2RX5, P2RY2
